Paper: PMC6609103
Source: Rummagene, which extracts columns of genes from supplementary tables. Genes are given as human symbols even where the study used another organism, and not in the table's order.

Column: v1.xml-Table_1-PROTEINNAME
Genes (18): ATF2, KAT5, CLOCK, KAT14, KAT2A, CREBBP, NCOA2, EP300, ELP3, NCOA3, GTF3C4, KAT6A, KAT2B, BLOC1S1, NCOA1, KAT8, KAT6B, KAT7

Column: v1.xml-Table_3-PROTEIN_NAME
Genes (6): SIRT7, SIRT5, SIRT1, SIRT2, SIRT3, SIRT6

Column: v1.xml-Table_4-PROTEIN_NAME
Genes (35): BRD7, BRD3, BRWD3, BRD1, ATAD2, BRPF3, ZMYND11, SP140, TAF1, BAZ2A, ZMYND8, BRPF1, CECR2, TRIM24, BAZ1B, BAZ2B, SMARCA2, BRWD1, SP110, PHIP, ATAD2B, PBRM1, SMARCA4, BRD4, ASH1L, SP100, SP140L, BRD9, TAF1L, BPTF, BRDT, BRD2, TRIM33, BAZ1A, KMT2A

Column: v1.xml-Table_5-PROTEINNAME
Genes (21): KLF1, STAT2, E2F1, CDK9, POLR1E, YY1, UBTF, CREB1, BCL6, POLR2A, BMAL1, NR1H4, AR, CRTC2, SMAD7, ATM, GABPB1, PRLR, HMGN2, GATA1, STAT3
